Paper: PMC9479463
Gene lists read by software from the paper's tables and supplementary files (Rummagene). Names were converted to human gene symbols, whatever the organism studied; row order is not kept.

Column: Table3.docx-0-gene
Caption: Click here for additional data file
Genes (7): CCL19 CXCL13 CXCL9 SCGB1A1 SFTPA1 SFTPA2 SFTPC
